Paper: PMC3883910
Source: Rummagene, which extracts columns of genes from supplementary tables. Genes are given as human symbols even where the study used another organism, and not in the table's order.

Column: v1.xml-Table_1-Gene_region
Genes (26): AZI2 IKBKE IRAK4 IRF3 MAP3K1 MAP3K7 MAVS NFKB1 NFKB2 RELA RELB TBK1 TICAM1 TICAM2 TIRAP TLR3 TLR4 TLR7 TLR9 TNFRSF1A TNFRSF1B TOLLIP TRAF2 TRAF3 TRAF6 ZBP1
